Paper: PMC4219757
Source: Rummagene, which extracts columns of genes from supplementary tables. Genes are given as human symbols even where the study used another organism, and not in the table's order.

Column: pone.0111515.s002.xlsx-GO_terms_with_DDR1_or_TGFBI-DDR1-shRNA_5_vs_Parental_score
Caption: upon DDR1 silencing. Gene ontology analysis by Partek generated a total of 49 categories (**Fig. S2**)  Gene ontology analysis using differentially expressed gene list unique to knockdown by DDR1 shRNA5. GO: Gene ontology analysis performed with Partek software. GO terms with DDR1 or TGFBI: GO categories identified by Partek software containing DDR1 or TGFBI. BROAD_C2: GO analysis using Broad_C2 curated gene sets. BROAD_C2 DDR1 or TGFBI: Statistically enriched Broad_C2 gene sets containing DDR1 or TGFBI. BROAD_C2 gene lists: Genes contained within highlighted Broad_C2 gene sets.(XLSX)  Click here for additional data file
Genes (72): ADAM12 ALK BMP4 CCR3 CD96 CEACAM1 CHST4 CNTN1 CNTN3 CNTNAP3 CNTNAP3B CNTNAP5 COL6A3 COL6A6 CPXM2 CRYAA CYP1B1 DDR1 EYA4 F11R FERMT1 GUCA1C HEY1 IGF1R IGFBP7 ITGB6 LCP2 LEF1 MEIS1 MYO3B NID2 NOX5 NRG1 NRXN1 NTRK3 OMG OR10H5 OR10S1 OR13C8 OR13F1 OR13G1 OR3A1 OR4A47 OR51E1 OR52N1 OR5B2 OR5L1 OR5M3 OR5M9 OR5T1 OR6B1 OR6B3 OR6C4 OR6C6 OR6K6 OR8B2 PCDH20 PCDH9 PCDHB10 PCDHB14 PROK2 RBP3 RDH12 ROS1 RP1 RPE65 RS1 S1PR1 TAS2R1 TAS2R41 TAS2R42 TGFBI

Column: pone.0111515.s002.xlsx-BROAD_C2_DDR1_or_TGFBI-Unnamed_2
Genes (173): ABCA12 ACSBG1 ADAM12 ADAMDEC1 AFF2 AGTR2 AK5 ALOX5 ANKRD1 ANKRD55 ANXA1 APOC1 ARG2 ARSJ ATF2 ATP6V0D2 AVPR1A BAMBI BHLHE40 BMP3 BMP4 BMPR1B BNC2 BPGM CAMK1D CCDC144A CCL23 CCR2 CD5 CDC42 CEACAM1 CER1 CFH CFL2 CHST4 CKMT1A CNRIP1 CNTNAP3 COL6A3 COPS9 CPEB2 CSTA CUEDC1 CYP1B1 DCLK1 DDR1 DDX3Y DMD DNM3 DUSP6 DZIP1 ENTREP1 ERG EYA4 F2RL1 F2RL2 FABP4 FAM107B FGF5 FGFR3 FHDC1 FMNL2 FOXC1 FOXP1 FUT9 GADD45G GALC GLCE GLIPR1 GLIS3 GLS GPR18 GPR35 GREM1 HAS2 HCRTR2 HEY1 HLA-DQB1 HLA-DQB2 HNF4G HOXB2 HTR7 IGF1R IGFBP7 IL12A IL6 INHBB ISG15 JCAD KCTD12 KIF5C KRT27 KRTAP3-1 LAMA4 LCK LCP2 LEF1 LPL LRIG1 LYPD1 MACF1 MAMLD1 MAP3K5 MAP3K7CL MAST4 MATN3 MEF2C MFAP3L MLPH MMP1 MMP13 MPDZ MPRIP MSC NDN NEBL NFIA NFIB NID2 NREP NRXN1 NTRK3 PCDH9 PCDHB10 PCDHB14 PCK1 PDLIM5 PIP4K2A PLAC1 PMEPA1 PODXL POU1F1 PPM1E PRKACB PRSS12 PTGS2 PTPRC RAPH1 RASGRF1 RCAN2 RGS13 RIMS2 RPS21 RPS6KA5 S1PR1 SCRG1 SEC61A2 SERPINB2 SGK1 SLC14A1 SLC4A10 SLC7A11 SORBS1 SRGN ST3GAL2 ST8SIA4 STMN2 SYNPO2 TACC1 TCIM TENM2 TGFBI TGFBR2 THSD7A TLE4 TM4SF18 TNFSF4 TRPS1 TSC22D1 UTRN ZCCHC24 ZDHHC17 ZDHHC2

Column: pone.0111515.s002.xlsx-BROAD_C2_gene_lists-Enrichment_p-value
Genes (59): ADAM12 ALK ALOX5 ANXA1 BRDT CA8 CCK CFH CNN2 COL6A3 CYP1B1 DCLK1 DMD DNM3 DZIP1 ERG F9 FBXL2 FOXA2 GLIPR1 GLS GREM1 HEY1 HLA-DQB1 HLA-DQB2 IGF1R IGFBP7 JCAD KCTD12 LAMA4 LCP2 LRRC31 MEF2C MMP1 MMP13 MTAP NDN NID2 NREP PIP4K2A PMEPA1 PTGS2 PTPRC RADX RCAN2 RGS13 S1PR1 SERPINB2 SGK1 SPTA1 SRGN TACC1 TGFBI TGFBR2 THSD7A TLE4 TNFSF4 ZDHHC17 ZNF682

Column: pone.0111515.s001.xlsx-DDR1shRNA_5-NTshRNA-Unnamed_2
Caption: NT shRNA cells (Table 1), with 758 unique genes exclusively expressed by DDR1 knockdown (**Fig. S1**)  Genes regulated in DDR1 shRNA5 after excluding NT shRNA. Differentially expressed genes unique to knockdown by DDR1 shRNA5 as determined by one way ANOVA, FC≥2.0, p value <0.01.(XLSX)  Click here for additional data file
Genes (620): ABCA12 ABCB4 ABCC9 ACSBG1 ACTC1 ADAM12 ADAM30 ADAMDEC1 ADD2 ADGRF1 ADGRL2 ADGRL3 ADNP AFF2 AGBL4 AGTR2 AGXT2 AICDA AK5 AK9 ALK ALOX5 ALS2 AMPD1 ANKRD1 ANKRD30B ANKRD31 ANKRD40CL ANKRD55 ANXA1 ANXA10 AOAH AP3S1 APOBEC3A APOBEC3C APOBEC3D APOBEC3F APOBEC3H APOC1 APOF ARG2 ARHGAP28 ARHGAP36 ARHGAP6 ARL4D ARPP21 ARSJ ARSL ASB14 ASB2 ATF2 ATOX1 ATP6V0D2 ATP8B1 AUTS2 AVPR1A AXIN2 B4GALT5 B4GALT6 BAMBI BCL3 BEND5 BEND6 BHLHE40 BICD1 BMERB1 BMP3 BMP4 BMPR1B BNC2 BOLL BPGM BRDT BRINP2 BTNL8 C14orf132 C17orf78 C1orf141 C1orf226 C20orf173 C4BPB C5orf47 C5orf52 C8B CA8 CABS1 CAMK1D CASQ2 CBR1 CCDC144A CCER1 CCK CCL22 CCL23 CCL26 CCR2 CCR3 CCRL2 CCSAP CCSER1 CD5 CD96 CDC42 CDK14 CEACAM1 CEP19 CER1 CERS6 CES1 CFAP144 CFAP206 CFAP300 CFAP47 CFH CFL2 CHST4 CIB4 CIP2A CIRSR CKMT1A CKMT2 CLIC5 CLIC6 CMKLR2 CNN2 CNRIP1 CNTN1 CNTN3 CNTNAP3 CNTNAP3B CNTNAP5 COL6A3 COL6A6 COLQ COPS9 CPEB2 CPXM2 CREB3L3 CRYAA CSGALNACT1 CSMD2 CSTA CUEDC1 CWF19L2 CYP1B1 CYP27C1 CYRIA DACT2 DCLK1 DDAH1 DDR1 DDX3Y DEFB115 DEPDC4 DIPK2B DIRAS3 DMD DMRT2 DNAAF6 DNAH8 DNM3 DPP10 DPY19L2 DRC11 DRD1 DSEL DUSP6 DYNLT5 DZIP1 EDDM3B EIF4EBP2 ENPP6 ENTREP1 ENTREP2 EPYC ERC2 ERCC6L2 ERG EYA4 F11 F11R F2RL1 F2RL2 F9 FABP4 FABP9 FAM107B FAM217A FAM86B1 FAM90A7 FAM9C FBN3 FBXL2 FBXO40 FERMT1 FGF5 FGF7 FGFR3 FHDC1 FIBIN FIGN FKBP9 FMNL2 FNDC1 FOXA2 FOXC1 FOXP1 FSIP2 FSTL5 FTMT FUT4 FUT9 FYB2 G6PC2 GADD45G GALC GATA5 GCM2 GDA GGT5 GHRH GLCE GLIPR1 GLIS3 GLRA2 GLS GOLT1A GPR18 GPR35 GPR87 GREM1 GREM2 GRHL3 GRIA2 GRIK2 GSTT4 GUCA1C GUCY1A2 GYS2 H2BW1 HAS2 HCAR1 HCRTR2 HEY1 HHLA1 HLA-DQB1 HLA-DQB2 HM13 HNF4G HNMT HOATZ HOXA11 HOXB2 HOXB9 HPD HS3ST3A1 HSD17B1 HTR3B HTR7 HYDIN IFNE IGF1R IGFBP7 IGFL3 IGSF10 IGSF5 IL12A IL2RA IL6 INHBB INSL6 INSM1 IRX1 ISG15 ITGB6 ITPRID1 JAKMIP2 JCAD JRKL JUNB KAZALD1 KBTBD12 KCNAB1 KCNH5 KCNK18 KCNT2 KCTD12 KCTD14 KCTD8 KIAA0825 KIAA1210 KIAA1217 KIF5C KIF7 KIR2DS3 KIRREL3 KLF11 KLHDC9 KLHL1 KLK6 KRT27 KRT37 KRTAP3-1 L3HYPDH L3MBTL4 LAMA1 LAMA4 LCK LCP2 LCTL LEF1 LELP1 LGALS14 LILRB5 LMO3 LOXHD1 LPL LRIG1 LRRC31 LRRC4 LRRC70 LRRIQ4 LRRTM3 LRRTM4 LSP1 LYPD1 MACF1 MAGEB16 MAGEB18 MAGEB4 MAMDC2 MAMLD1 MAP3K5 MAP3K7CL MARCHF4 MAST4 MATN3 MCHR2 MDGA1 MEF2C MEIS1 MEPE METTL21C MFAP3L MILR1 MLPH MMP1 MMP13 MOB3B MOGAT1 MORN3 MPDZ MPL MPRIP MRTFB MSC MTAP MTTP MUC19 MYH15 MYO3B NDN NEBL NETO2 NEUROD6 NFIA NFIB NID2 NLRP5 NOG NOX5 NPBWR2 NREP NRG1 NRXN1 NTRK3 NUDT11 OCA2 ODF2L OIT3 OLFM3 OMG OOSP2 OPRK1 OR10H5 OR10S1 OR13C8 OR13F1 OR13G1 OR3A1 OR4A47 OR51E1 OR52N1 OR5B2 OR5L1 OR5M3 OR5M9 OR5T1 OR6B1 OR6B3 OR6C4 OR6C6 OR6K6 OR8B2 PAPLN PCDH20 PCDH9 PCDHB10 PCDHB14 PCK1 PCNX2 PDCD1LG2 PDE4D PDHA2 PDLIM5 PEG10 PFKFB2 PHACTR2 PHF20 PHF21B PHTF2 PIP4K2A PIP5K1B PKHD1L1 PLAC1 PLCXD3 PLD5 PLSCR2 PLVAP PMEPA1 PNLIP PNMA8A PNMA8B PODXL POLR2F POU1F1 PPM1E PRAMEF13 PRAMEF15 PRKACB PROK2 PRR35 PRSS12 PRUNE2 PSG1 PSG5 PTCHD4 PTGER3 PTGS2 PTPRC PURG RAB39B RAB9B RADX RAPH1 RASGRF1 RASSF8 RBMY1B RBP2 RBP3 RCAN2 RCL1 RDH12 REG3G RERGL RGS13 RGS7 RIMS2 RIMS3 RIPK3 RNASE2 RNASE4 RNASE9 RNF180 ROCK2 ROS1 RP1 RPE65 RPS21 RPS6KA5 RS1 RTN4RL1 RYR2 S1PR1 SAMD5 SCGB1D4 SCML4 SCN9A SCRG1 SEC61A2 SERPINA10 SERPINB11 SERPINB2 SGK1 SGPP2 SHISA3 SIGLECL1 SIK1 SKIDA1 SKOR2 SLAIN1 SLC13A1 SLC14A1 SLC16A12 SLC19A3 SLC22A16 SLC26A5 SLC38A10 SLC38A2 SLC4A10 SLC6A1 SLC6A3 SLC7A11 SLC7A13 SLC9B1 SLCO1A2 SLCO1C1 SLCO3A1 SLITRK2 SMYD1 SNCAIP SOAT2 SORBS1 SP2 SPACA6 SPAG16 SPAG6 SPANXN3 SPATA13 SPATC1 SPDYE1 SPEM1 SPMIP10 SPPL2C SPTA1 SRF SRGN ST3GAL2 ST6GAL2 ST8SIA4 STARD13 STMN2 STXBP5L SULT1E1 SUSD2 SVBP SVOP SYNPO2 TACC1 TAFA5 TAL1 TAS2R1 TAS2R41 TAS2R42 TBX5 TCIM TDRD6 TEKT1 TENM2 TENT5D TESMIN TEX26 TGFBI TGFBR2 THSD7A TLE4 TM4SF18 TM4SF20 TMED7-TICAM2 TMEM229B TMEM273 TMPRSS11D TNFRSF13B TNFSF18 TNFSF4 TNN TNNI3K TOPAZ1 TRAF1 TRIM36 TRIM43 TRPS1 TRPV3 TRPV6 TSC22D1 TSPAN11 TTLL11 TTN TUBB2B UBFD1 UBTFL1 USP49 UTRN VSTM2A WNK2 WNT11 XKR6 ZCCHC24 ZDHHC17 ZDHHC2 ZFHX3 ZFP69 ZFP82 ZNF124 ZNF154 ZNF20 ZNF284 ZNF311 ZNF347 ZNF419 ZNF443 ZNF493 ZNF528 ZNF569 ZNF682 ZNF703 ZNF730 ZNF789 ZNF804B ZNF883

Column: pone.0111515.s003.xlsx-Sheet1-2000-2012_Ingenuity_Systems_Inc_All_rights_reserved
Caption: and Cellular Assembly and Organization were found to be among the top five networks (**Fig. S3**)  IPA Analysis-Wound Healing. Results of Ingenuity Pathway Analysis using differentially expressed gene list unique to knockdown by DDR1 shRNA5. Predicted impacts on selected functions based on gene expression changes within genes in dataset.(XLSX)  Click here for additional data file
Genes (30): ABCC9 ANXA1 ARG2 BMPR1B CCR2 CCR3 CNN2 DACT2 DDR1 DUSP6 F11 F9 FABP4 FGF7 FUT4 GRHL3 ID1 IL12A IL6 LPL MEIS1 MMP13 NOG NRG1 PROK2 PTGS2 SERPINB2 SORBS1 TGFBR2 TNFSF4

Column: pone.0111515.s003.xlsx-Sheet1-Unnamed_1
Genes (27): ABCC9 ANXA1 BMPR1B CCR2 CCR3 CNN2 DACT2 DDR1 DUSP6 F11 F9 FABP4 FGF7 FUT4 GRHL3 IL12A IL6 LPL MEIS1 MMP13 NOG PROK2 PTGS2 SERPINB2 SORBS1 TGFBR2 TNFSF4
